Paper: PMC4123759
Gene lists read by software from the paper's tables and supplementary files (Rummagene). Names were converted to human gene symbols, whatever the organism studied; row order is not kept.

Column: v1.xml-Table_1-Gene_Symbol
Genes (20): CCR7, CX3CR1, CXCR4, EGFR, FGFR3, IFNLR1, IGF1R, IGF2R, IL10RB, IL15RA, IL17RC, IL1R1, IL21R, IL2RB, IL4R, IL6R, IL9R, INSR, MET, MSR1
